Paper: PMC11782982
Source: Rummagene, which extracts columns of genes from supplementary tables. Genes are given as human symbols even where the study used another organism, and not in the table's order.

Column: main.nxml-Table_3-Criteria_Number; main.nxml-Table_5-Unnamed_0; main.nxml-Table_6-Unnamed_0; main.nxml-Table_11-Unnamed_0
Genes (8): C12orf57 C2 C3 C4A C5 C6 C7 C9
